Paper: PMC11311339
Source: Rummagene, which extracts columns of genes from supplementary tables. Genes are given as human symbols even where the study used another organism, and not in the table's order.

Column: ijms-25-08163.nxml-Table_3-Interleukin
Genes (8): IL10 IL11 IL13 IL17A IL18 IL1B IL4 IL6
